Paper: PMC8889543
Gene lists read by software from the paper's tables and supplementary files (Rummagene). Names were converted to human gene symbols, whatever the organism studied; row order is not kept.

Column: br-16-04-01509.nxml--Effect
Caption: mutations were detected with varied frequencies across BC patients (Table II) and healthy controls (**Table III**)  Mutational status of healthy control samples analyzed using the Ion AmpliSeq™ Cancer Hotspot Panel v2KDRHRASERBB2TP53PIK3CAAPCFGFR3ATMKITGNAQJAK3
Genes (10): KIT, APC, ATM, HRAS, TP53, KDR, FGFR3, GNAQ, JAK3, PIK3CA

Column: br-16-04-01509.nxml--Genes
Genes (11): APC, JAK3, KIT, GNAQ, HRAS, ATM, FGFR3, TP53, KDR, ERBB2, PIK3CA
